Source: Rummagene, which extracts columns of genes from supplementary tables. Genes are given as human symbols even where the study used another organism, and not in the table's order.

Genes (617): RPL11 SNX2 ACAT2 SNW1 SMIM26 CENPW GLRX DNPH1 NACA YJU2 SNRPD1 COA5 CKS1B RPS15A UCHL3 RPL7 EXOSC3 ZCCHC10 CDKN2A MZT1 LRRC75A SSB EXOSC5 RAB11A ACTG1 ANAPC10 MED21 ZFPM1 CENPH STAC3 EIF2S2 UTP18 RPL39 MYL12A TPRKB ATP5PD MRPS17 UQCC5 ARHGDIB PSMB8 MRPL51 COMMD1 ALDOC TRMT112 H2AC12 SCP2 GEMIN2 TXNDC17 SPRYD7 ITGB3BP PPP2R3C BUD31 LSM10 COMMD8 TAF10 ACOT13 AKIP1 SUMO1 RPL26 NDUFA2 STK32C PYM1 RAMAC MTIF3 KYAT3 UBE2L3 SLC27A5 NUDT2 AAMDC HDDC2 ECI2 PLEKHO1 SRA1 PPIE TCL1A NCF1 SRP14 TBCA DYNLRB1 CCDC90B REX1BD RPL22L1 COX6B1 POLR2G UBB SDHAF3 LSM6 RPL38 CACYBP COX14 MRPS9 DYNLT2B RPL6 PPIH GPATCH11 CHMP5 TUBA4A HPF1 NDUFAF3 CUEDC2 NDUFA3 IMPDH2 TOMM7 H3-3A SRP9 PSMB4 ST13 EIF3K RPL26L1 HINT1 METAP2 SNAPC5 NDUFS6 SNRPG RPL13 EMC2 NDUFA11 ATP5MG FXR1 EIF3J BCAS2 RPLP2 PSMA1 ACY3 RPL23 TIMM10 NPM1 DPH5 C19orf53 IMPA1 CISD3 SH3BGRL3 ATP5PB RPUSD2 EXOSC7 CDC20 NDUFB8 PTMS CMC1 RGCC RPS12 ATP5ME RPS27A COMMD6 RWDD2B CHCHD5 BLVRB MND1 HNRNPA1L3 DMAC1 MRPL16 EIF3H NOP10 PRR13 NASP COPS9 HSCB EEF1A1 NDUFA5 C15orf61 RBIS LDHA SNRPN PPA2 RPS24 LAMTOR4 PFDN5 CISD1 SEC61G SMIM20 GEMIN6 ECI1 RPL39L NPM3 DNAJC19 TMEM256 NUBP1 UBA52 NDUFB2 ABCA7 RPL18 PDCD5 UQCR11 MIX23 RPL5 POLR2J DBI FSAF1 C1D RPL14 SNRPB2 H2AZ1 RPS26 NDUFV2 COA6 ANAPC16 DDT LDHB PSAT1 CHCHD1 MYL12B SNX3 PRDX6 MPC2 FAM162A NDUFB6 ID3 NDUFA6 MITD1 ARPC4 NDUFB7 RBM8A XRCC4 RRP9 CFAP298 LSM2 DCK CKS2 CBX3 NSMCE4A CMSS1 ROMO1 SF3B5 RPL7A MRPL47 ATOX1 RTRAF LSP1 POLR1D PTMA PSMC1 NDUFA12 COX7A2L C14orf119 APIP PSMB3 MCTS1 THOC7 IDI1 PFDN4 UQCR10 MRPL27 MRPL35 SOD1 OST4 MYG1 ATP5MC1 NSA2 EAPP RGS10 PAIP2 NDUFA8 DSTN PARK7 MDH1 METTL26 IFT25 GCHFR GMPR2 LYPLAL1 RPL27 RNF181 HSPBP1 HPRT1 DPCD RPA3 FMC1 SEC61B RPS7 POLR2F ATP5PO NOL7 PSMB5 RPS10 HSD17B10 DNAJC8 ATP5MK POLR3GL DNAJC17 CHCHD10 MRPS18C RPS23 TMEM258 LEO1 ARPC1B DSCC1 MRPS23 GABARAPL2 S100A10 LSM7 RPL36 IGBP1 RPL9 PSIP1 CETN2 CALM2 CZIB RANBP1 NDUFS4 NUCLEOLIN CCNG1 PLGRKT ETFB BAG2 RFC4 RANGRF MRPL17 GSTP1 STMN1 ATP23 TIMM9 SLIRP ATP5MJ RPS3 RFXANK CDKN3 BIK LAGE3 HSD17B8 RPS29 MRPS21 PARL RPS21 UQCRH RPF2 CHLSN CETN3 ANXA7 SERF2 EMG1 SNRPD3 PSMA4 EIF1AY PFDN2 NUDT8 RPS3A PSMA5 HIGD2A NIT2 RTF1 EEF1B2 MT2A SUB1 SNU13 BOLA3 RPS4X EMC9 SSBP1 MRPL20 RPL34 PSMA7 GSTO1 PMF1 SNRPF ARLN SLC25A5 MTFMT ETFRF1 LSM5 SMS PNO1 NDUFAB1 PIN4 MRPL36 ITGAE ATP5IF1 EIF3E RPL29 UBE2T MRPL40 C9orf40 RPL35A TMA16 RIDA NUP37 SLX9 TAF9 CCNB1 UQCRB GNG7 CCDC34 ZNRD2 CDC26 MIF MFAP1 RPL32 NFU1 DDX18 LARP7 DPY30 NTHL1 SNRPC RPS25 RPL30 UQCRQ RPS14 NOP53 MRPL52 BNIP3 ABCF1 CIB3 PSMG4 TSTD1 RPS27L HMGB3 RACK1 SPC25 PSMB2 NDUFB3 AIMP1 SDHB UBC MRPL22 EEF2KMT NAA38 COX7B TUBA1C TMSB10 LLPH HMGN3 FDX1 NSMCE1 NDUFB4 MRPS33 COPS4 RSL24D1 KGD4 CIAO2A RBX1 ATP5MF SPAG16 COX6C MAGOH ARPC3 RPS27 MAD2L1 SNRPA1 GTF3A ATP5F1C UBE2C SYCE2 FABP5 TMA7 TMEM219 RPS17 HSBP1 CTU1 ELOB POLR2K MYL6 TUBA1A ESD PFDN6 ABRACL CHCHD2 CRNKL1 SNRPD2 CCDC167 PET117 ATP5MC3 NME1 RRAGA PCLAF MAD2L2 PSMB1 TIMM8B AIP TMEM126A RPL28 TMEM11 NDUFAF2 NHP2 EAF2 CHCHD7 NUDT1 FRG1 THYN1 MRPL46 RLIG1 HSPE1 PET100 TZMP1 EIF5B MRPL50 PRDX1 LSM3 DGUOK UTP11 CIAO2B SF3B6 PSMB6 MRPL58 EEF1AKMT1 PRMT1 GMFG NDUFA7 STMP1 CINP LAMTOR2 AK6 ATP5PF PDCL3 RPL41 CENPN NDUFS5 CFAP68 EIF4EBP1 NDUFA13 UQCC2 PNKD TRAPPC2L MAGOHB UXT LCMT1 SKA2 RPL22 VBP1 RGS20 ISG20 MRPL13 SDHD NDUFC1 ATP5F1E GLO1 SNRPE ERH UBE2E1 RPL31 MRPS14 CCNB2 UBL5 SPA17 ENY2 GTF2H5 NOPCHAP1 MRPL2 MPHOSPH6 CDK1 MSRB2 TOMM5 NDUFB1 POLR2I PPA1 TOP1 ATP5MC2 AIMP2 ZC3H15 FAU HMGB2 BIRC5 GLRX2 MED30 PGK1 POMP SH3BGRL MRPL33 HMGB1 CWC15 ANAPC11 MRPL11 RPF1 ZFAND1 BLOC1S1 GADD45GIP1 DUT ZNHIT3 COX5A MED7 COA4 NDUFA1 RPL36A MRPL21 SUGT1 RPP40 RPL24 MIS18A RUVBL1 RPS28 COX17 MRPL24 NIFK STX8 TXN MORF4L2 TAF12 RPS4Y1 ECH1 EIF4E2 RPL36AL MRPL55 PTTG1 GCSAM PDCD2L FKBP1A CCDC25 METTL5 APRT TTK COX5B SEM1 GNG5 CBX1 AURKA CHMP2A ALKBH7 NDUFAF4 TMEM177 UQCC6 RPL21 SRI MICOS13 JPT1 POLR1H RPL17 CCDC59 DCPS COX7C
Column: ppat.1012341.s015.xlsx-P3_DEGs_cluster_B_RNA-Unnamed_0

Genes (2435): RAB18 BMP7 CUL1 GLG1 ZMAT3 CDC25C RPGR OTULIN MARCKSL1 SUN1 RYBP SEC24B RBMXL1 AKAP11 RIPK1 CDK12 SRSF4 SLC39A7 CHPF ITM2B PRCC ACTR5 SEC22C POLRMT YME1L1 ZHX1-C8orf76 MACO1 ICMT PKMYT1 USP39 HLA-B MCM7 JPT1 CGRRF1 CXCR4 LMAN1 KLF6 CITED2 DOHH KMT2C LRCH3 B3GALNT2 FANCA WDR1 TMEM127 POM121 INTS15 ARFGEF1 DDX39A MED13L FBXO9 ATP1B3 IRGQ FAM111B MACF1 SSR3 TXNDC11 NCAPG TMEM138 FYTTD1 EFR3A CNOT4 RNF2 GOLT1B CDCA2 SBDS EID2 DONSON EYA3 TAX1BP3 ABCE1 ABHD13 MTOR NUFIP2 STAG1 CASP8 SF3B3 TMEM245 CC2D1A CDK17 HNRNPC C1orf174 CCDC82 MAPK1 ESCO2 PCBP1 NADSYN1 RANBP9 PCIF1 REXO5 UBASH3B FEM1A KIF1B API5 NAPG CENPS GSPT1 ASPM CARS1 RABEP1 TM9SF3 MAP3K3 CCDC71L ZFP36L1 RFX5 ZNF217 UHRF1 SH3BP5 CD82 BECN1 PRDX5 TEX264 NECAP1 SP2 ZFY RRS1 USB1 MYDGF CCL3L1 NFKBID AGPS DYRK1A STK38L VCL ZCCHC2 CAB39 CSTF2 SPINDOC ZNF579 PDE4B HAT1 H1-5 GTF3C1 RO60 MYL12B OPA1 MRPL41 SLC37A4 THUMPD3 DAD1 ZHX1 G3BP2 TMF1 ATP2B1 ARIH1 CSNK1A1 RAE1 TWSG1 AXIN1 UCK2 BAZ2A TROAP RNF34 HSP90AA1 LYPLA2 H4C3 AP5S1 RFK PACC1 CDC42SE2 CCAR1 SLC25A19 MAPK1IP1L NOMO1 ZSWIM7 ARL6IP1 GPN3 DDX20 ACSL1 RCE1 FANCM APMAP USP12 TNPO3 SLAIN2 DCAF15 EMP3 SPOUT1 ERCC4 RBM5 GTPBP4 NFE2L2 GRINA VDAC3 VPS25 UBQLN2 PCSK7 TMUB1 TTI1 RNASEH1 GTF2A1 HSPA8 ZNF574 CCNDBP1 ISY1 HNRNPAB KIF3B RPP14 XIAP MED21 PPP6C FXR2 GNA11 PPP4C MMD ADIPOR1 ZBTB10 MEA1 PHF1 PSENEN TMEM9B NFAT5 SLC12A2 H1-2 RANBP2 CHPF2 ARF1 EIF3A CDK9 SPIB FAM3A NUP62 GBA2 ROCK1 ATP2A2 SRRT AGPAT3 CYB5R3 RMND5B SLC39A3 ATL3 HNRNPLL LCMT1 CERS2 TLE3 DDAH2 SLC23A2 PRPF3 LAMTOR1 PAK2 NRAS BCL7B C6orf136 CTDNEP1 VGF ACSL3 EHD4 PRPF8 ANXA7 BMI1 SELENOF WIPI2 NFKBIB SELENOI KDELR1 DDRGK1 HYAL2 INPP5A SEC11C TWF1 ZHX3 CLSTN1 CLSPN TSLIG3A ATP6V1F TPI1 SLC35F5 PPFIA1 C2CD2L PIK3CG EMC10 NEDD4L SLC35H1 DAAM1 SP1 CXXC5 DNTTIP2 TMEM33 SZT2 CPEB4 SDE2 PLP2 SMG6 RAB35 RPA1 DPH3 JMJD8 RAD54L2 FBXO45 LSM1 MED15 METTL13 CCDC88B WIPI1 ALG5 ATP6AP2 CCS TPMT TMEM115 KIF3A PXN EIF1AD GON4L SFMBT2 UBE2Z GTF2F2 CEP250 TMBIM4 FYRD1 FAM193A TCTN3 RAB21 HCCS HNRNPH2 PHRF1 ITPRID2 PGAP6 ZMIZ2 YWHAG ATP6V1E1 ANKS1A ARID4B OTUD1 RANGAP1 TPX2 BACH1 DDX23 TSPAN33 SFT2D1 LCP1 ETF1 TSN PPARGC1B KPNA2 USP5 SPRED2 LTN1 UBIAD1 SLC75A1 TNFRSF10B UBE2N DNAJC1 SLC25A25 TBK1 MTDH PTPA DLST USP16 CHAF1B PHF19 GOLGA2 ANKRD33B WBP1L RHOG CTSD SUPT7L TMEM208 MED13 CDC6 CIP2A THEMIS2 CPT1A FKBP2 KCTD9 TIPARP PEX14 APIP USO1 AACS PTPRJ ZFP36L2 RNF26 DYNC1H1 PPAN C1orf122 SMC6 DDX56 CD86 PCNT DNAAF5 DUSP22 TAF2 FUCA1 KEAP1 POLR1A KTN1 ZNF644 EMD DCTN2 MBTPS2 NKAP IGHMBP2 FAF2 ARCN1 MEGF9 EMC6 IP6K1 EIF5 AUP1 DEXI BPNT2 NENF RAB22A RAD51C KCNN3 APBB1IP QRICH1 UBE3A GABARAPL2 SAMHD1 SCAMP4 DDA1 SERINC3 TAPBP ADAM17 JOSD2 C19orf12 ARF3 ZEB2 IL10RA BNIP3L MEGF11 NIT1 POLB FASTKD5 AEN PRPSAP2 SELENOT PITPNB GTF3C6 SCARB1 SMG9 MCL1 SF3B1 CNR2 NDUFC2 REST PRR3 GRK5 WDR45 SDF4 SECTM1 INCENP CEBPG C6orf89 PSMD13 FAM50A DGKQ MGAT4B ERAL1 WDR46 NUDCD1 H2AC20 TRAF4 BST2 WDR33 PPP1R11 GPATCH3 IREB2 MSRB1 TM9SF2 VOPP1 ILK COA4 UBXN2A NUBP2 EP400 PWP1 TSEN54 EMC7 RHNO1 CHD2 PIK3R3 LIG3 STRBP FAIM ABHD12 ALG14 CENPF EBAG9 TRERF1 PIGO HIGD1A SYAP1 PARP15 SUZ12 TMED9 SLC30A7 BORCS8 TMEM237 TMEM120A RRAS PBX3 TAF7 COPA BABAM1 APOO ZFAND5 TNFAIP3 KDELR2 EBI3 IFT22 KATNB1 PSKH1 GNAI3 CHTF8 TGIF2 C14orf119 PROSER1 TDG GNL1 PIGQ CALR IKBKB KSR1 SLC35A2 BAX CDK19 CEP76 IRAK1 TMSB4X STRN4 ASB1 DIPK1A KPNB1 TMEM181 RB1CC1 ZNF335 MTMR14 ARFIP1 RRAGC MAD2L2 STK39 SGO1 SRPRB FAM20B MRPS10 USP22 FOXO3 TIFA ZSCAN2 SRGAP2 PLEKHG1 FBXW8 HSF1 KIF1C SLC35B1 ZFAND3 TMEM70 TNFSF9 PGAM1 TIGAR TMEM179B FOXRED2 TOR1A TRAF3 TACO1 TRAPPC6B PSAP CNPY2 DNMT3B MEIS2 SLC25A23 GPR180 TLNRD1 BAK1 CALU USP31 BCOR PSMC4 ARFGAP2 CHD7 H1-4 TNIP2 PTPN1 EIF4A1 WDR7 SLC5A6 TOLLIP BCL2 PEX26 IQGAP1 PAX5 CNIH1 MALT1 PNO1 AKT1S1 PIN1 PCNX3 PRMT2 DDX59 UBR4 CCDC71 SLC35F6 ADK TMEM53 KANSL3 ATP2B4 PTBP1 RNF213 DNAJC3 RPN1 EMC8 GALM SMIM30 PTS RFC2 DBNL FNBP4 MFSD2A CENPA VMA21 GRB2 NUP153 ERGIC3 PPP4R2 TLCD3A UBE2G1 CLN6 SLC25A22 SUPT4H1 NKIRAS2 BORCS7 RRM1 MED17 PSMD11 EEPD1 DNAAF2 ZDHHC7 MAIP1 EIF2S1 PAK4 SLC61A1 RNF126 JKAMP LRRC14 GLE1 BRPF3 ASL RNF214 NECTIN1 CNDP2 ARL5B BUB1 MCU RRAGA ZNF48 RCBTB1 POLA2 XRCC1 VMP1 SYNRG PREB NOC4L RAP2A NUDT4 RAB8A ADRM1 MORN2 GMFB LAMP1 PSME4 CMTM6 LYPLA1 PLEKHB2 MCM8 TAF5L TMED3 FLNA DIMT1 TMED5 DNAJB6 NCOA6 PSD3 MOGS SLC25A39 KAT7 KLHL18 SWI5 TAF3 SLC35D4 PITPNA VPS18 TXNDC15 PHAX XRN2 MANBAL JAGN1 MTHFD2 GGH MAPK9 ZC3H18 CDC5L COPB2 BAD TIMM23B NUBP1 C11orf71 PI4KB GJC1 NAA60 SLC43A3 SIPA1L3 SEPHS1 MCM6 RPA2 PPP1R16B ARL3 HSPA13 SNAPC4 POP4 THRA SEC23A CD151 MON1A TCF4 ZNF787 ANP32B USP47 BLTP3B RPS6KB2 ARHGEF12 ACTN4 IL4R PANK2 GPER1 ZNF655 TBL3 SPEN AAK1 GET3 TMEM201 DDOST LRIG1 IL17RA NANS CDYL DCPH1 PDIA4 CYTIP CCT2 NDUFS1 NRBF2 NDE1 PSME2 SCLY ARHGDIA ZNF407 ZNHIT2 PPP1R15A MYPOP SLCO3A1 DERL1 HDLBP SLC71A2 MTHFD1 UNC45A FOXK1 SIN3A SFPQ CYLD MTSS1 SPTAN1 FURIN PRRC2C SMURF1 TRIP12 NT5C3B CENPE DHRS7B PPM1D KBTBD4 HEATR1 FBXO31 STX16 HAPSTR1 UPF1 ZXDC ADD1 GTSE1 ATXN7L3 SPRYD4 NAGK ST8SIA4 BRPF1 PFKP COG4 MRPL52 RPP30 KLHDC10 SMARCC1 CTTN MYH9 ZNF768 DCTN5 PTTG1IP TACC1 ATP13A2 RTCB EZR SERINC1 UBN1 SLC4A2 MFNG ZFHX3 GFM1 ABHD3 SUSD6 ADIPOR2 TPD52L2 CCSER2 MKNK1 GNPTG ZBTB7A PDE8A NAGLU IFT122 ZDHHC14 LARP4 FBXO21 SLC39A6 MCM3 ZFP91 SDHA SRM BCAP31 IFI30 YY1 ILF2 TOMM40 N4BP2L2 CDC34 TULP3 BAG4 ERLIN1 KIF2A HSPD1 CDK7 SIRAL2 RIMOC1 PPP1R10 RBM15B OPA3 ELOVL6 SAP130 PDIA3 RBM18 TMEM109 IPO4 ACBD3 GAS7 TOR1AIP1 ARID5B TOPBP1 ZDHHC6 ATG13 TELO2 TOGARAM1 TRIM14 IFNAR2 ARHGAP17 MMP24OS ILRUN YIF1A SMIM10L1 NUS1 EIF3B PPM1G GRN ADA PAQR3 PEDS1 DNTTIP1 PLD3 HIF1A ZNF672 RRP1 SF1 LIMK1 RAB10 TRAF1 MRPL15 SIRT7 TUBG1 FBXW11 MMGT1 CNBP NEU1 IGF2BP3 TM2D3 DUS1L IFNAR1 IARS2 URB2 PHACTR4 CMC2 ARL8A LUC7L PSMB5 MAP4 FLOT1 UTP15 TEX261 PLIN3 NRBP1 CCNK GINM1 IER3IP1 GLRX5 HECTD3 RBM27 LRRC59 RAB5IF CHUK SRD5A3 ADAM15 DNAJA1 SEC61A2 CENPI RAB2A GMPPA LMO4 OSBPL11 EEA1 RIC8A CCDC92 PRELID3B CCNL1 RAP1A EIF4H MAPKAPK2 TTC19 RAD23A RNF38 PRPF4 NUP188 TBC1D10A GPN2 UBXN1 STAM2 EP300 TUBD1 DNAJB2 CCDC47 ATF6 ATP6V0B MGAT2 TRNAU1AP NET1 NCSTN GMPPB ZNF316 DDX54 USP7 PCYT1A RRP36 TYW1 RAB39B RMC1 NEK2 ZMAT5 ALYREF PDIA6 TAX1BP1 EXOC2 DIAPH3 TMEM170A ARF5 CTSA XPO6 EHD1 SLC25A33 SPAG9 GGA1 CREB3 YWHAQ TRIM26 FAM222B PIK3CB TINF2 TTC27 MLX ZDHHC4 CISD2 ABCA1 FAM193B TSG101 DGAT2 DNAJC13 DCAF1 ATP6V1D PPP1R15B LHPP NCAPH LRRC8B PTPMT1 AP1M1 ATP6V1G1 GFOD1 UBQLN4 BAZ1B BMS1 NSUN4 DUSP5 UBE2J2 PSMA6 RUSF1 PLEK TCF19 PES1 TSR3 PAFAH1B2 EBF1 FOXK2 PRXL2A P4HB PSEN1 MRPS6 CCL4L2 FDXR SACS ATP6V1C1 MIS12 IWS1 SPTLC1 SMAD5 LETM1 CARM1 STAM SLC10A3 KIF2C NAA25 HYOU1 GALNT2 DNAL1 SPPL3 CCP110 SLC7A1 PICALM DRG1 SDF2 RLIM GGNBP2 SCAMP2 C6orf47 SLC6A6 DOLPP1 SF3B2 OGFOD1 ELOA TRAF6 PDE12 MAN2A1 RBAK-RBAKDN FAM120AOS RTN4 SUN2 CAMSAP2 ZNF593 NUDT22 SLC9A7 ATAD3A SMAD4 HMOX2 NTAQ1 ZBTB43 B3GNT2 RRP12 ZNF444 BLCAP CDC42 RAB1B ORMDL1 GINS2 SIRT1 GNPTAB MAML1 MCMBP PCMT1 NCBP1 DARS2 TMEM50A SH2B3 NUDT16L1 SLC38A1 ACTR3 TRMT1L VHL POGK SNTB1 STK17B SMPD4 MSI2 JOSD1 RCOR1 INTS6 ABRAXAS2 CPLANE1 MTMR9 SULF2 DARS1 USP11 EIF6 FBXO11 BCAR1 ZW10 CHMP4B CYB561D2 UROD ZZEF1 ROGDI KIAA0930 COPRS UBE2K PSMD7 WAC DLGAP4 SMCHD1 LMNB2 ANTKMT NAA35 PRKCI CTXN1 FANCG TAGAP AP5B1 KRABD5 AMDHD2 KLHL6 ATAD2 TMPO RPP40 DGKE MRM3 NME6 FZR1 SPNS1 MBOAT7 TATDN2 SAMD4B B3GALT6 MAGT1 ZBED5 MRTFA SMARCA4 TLCD1 MYO5A H2AX SF3B4 KCTD7 TAF6L DEGS1 TBCB ZMAT2 HLA-A AKAP8 TRMT61A NXPH4 ST3GAL6 VPS37A NSUN2 NCLN TRPC4AP STIM2 NCOR2 CENPB RESF1 LRRC61 MRPS2 HIP1R GAPVD1 RABGGTB DYNLL2 DPM3 USP10 ITSN1 PAIP1 LRRC8D DIAPH1 TSSC4 AP3D1 TGS1 PSMD6 PHF20L1 C19orf47 LRCH1 PINK1 PSMD2 MRPL39 REPS1 KHSRP CTR9 BCL7C HUWE1 CCNJ MARK3 ATMIN C2orf76 FH IRF1 WDFY1 BANP ATP1A3 RGS9 SLC35E1 FBXO34 C5orf22 USP48 GSR GALE HACL2 MT-CYB HSPA14 UBE2S DOT1L TIMM17A KIF5B EMC3 MAPK6 HARS1 RRP1B GPR108 RHBDD3 FAAP24 LGMN KCTD20 PEBP1 OXNAD1 YRDC JTB PSMC3 M6PR UBE2D2 NPTN CD83 MRPL54 NCOA5 SNX4 CYRIB TSC22D2 KIF4A MCM10 MAPKAPK5 UBE2F FRMD4A B2M PSMC6 MARK2 ZNF37A PHLPP1 GTF2F1 IPO7 RHBDD2 GIPC1 TCOF1 PTPN14 PPP1CB CHMP6 SLC27A4 MPHOSPH10 HTATSF1 PPP2R1B CENPO ST3GAL1 P3H1 RPTOR EEIG1 RIF1 SLC52A2 PTOV1 CSTB SLC2A1 PPRC1 ARAF SIRT2 GRIPAP1 PLK1 SEC23IP CDC25A ZBED1 TSPAN17 TMEM248 PIGX BCL2L11 VMA12 SECISBP2L TMEM123 ZNF800 CRYZ ESYT1 GTF2E2 VPS4A WDR13 SNX8 MIB1 GPKOW LEPROTL1 FDX2 SLC25A4 CHMP1B RRAS2 WDR76 DNM2 BAG5 ZFX LRRC41 WIPF2 HLA-E IL2RG ORMDL2 GATAD2B C17orf67 FBXO42 ARL8B CSDE1 EIF4G1 FMR1 KBTBD2 UTY SRP68 PIP4K2A DTX2 REEP5 CLDND2 CAPZB PGS1 CHST11 LARP4B GPR107 SRSF2 RAB5A BCAP29 EXOSC6 CTNNBIP1 ZNF747 AIDA RNF115 E2F7 GLA NFKBIE CNOT3 PRMT5 GSDME SCYL1 LPCAT1 KLHL27 GLRX3 MGRN1 TPM4 MTHFS PTRH2 PKNOX1 POP7 ZNF609 CYB561A3 RING1 SLC35A4 PACSIN2 NFKB2 PSRC1 ESRRA ARSG TMX1 NQO2 CDS2 RGP1 SERTAD1 UTP14C CLPB REEP3 AGO2 APBA3 TMEM167B R3HDM4 OGFOD3 HIVEP2 SMARCC2 MBP STAT5B WAPL WWP1 GPCPD1 RIPK2 EWSR1 OTUD4 KDM6A MBD2 ARF6 TNFRSF10A MFN1 HNRNPR CASP9 YIPF3 DENND5A RNF40 LRRC47 CHD1 SPATA24 SMC3 DNAJC18 CDK6 RALA CPT2 MIA3 YDJC ERLEC1 MAGEF1 C6orf120 LMBR1 SNRNP27 FN3KRP KAT2B NUP98 TMOD3 CCNE1 SIAH2 SGTA TRAFD1 VPS45 DNAJC30 TIMM22 SEPHS2 SKI EIF1AX EMC4 ACTR8 CEP350 RACGAP1 ABCB8 PRR11 ABCB10 SOX4 MARK4 SAR1A PKN1 STX4 PEX39 KHDRBS1 NF1 TEDC1 APH1A CCNE2 CHPT1 TLK2 RAB9A SLC25A16 TRIB1 FOXM1 PGD FBXO46 UBE2R2 SMARCA5 MORC3 TCF12 RNF114 IRF8 DNAJB12 PGRMC1 PGRMC2 ANXA5 COPB1 USP15 B3GAT3 SPHK2 APLP2 CD63 CHTOP MOB1A SETD3 STAT3 ANKRD54 DOLK RPS6KB1 BZW1 LTV1 ZFP36 CCNY LAMP2 BORCS5 TMCO1 NFKBIA UBAC2 SPSB3 ABLIM1 TANK TOX2 CHMP1A LTB4R POM121C PPP2CA TAF13 ATP11C SEC23B MESD RIOK3 TECR G6PC3 STX5 MACROH2A1 RPN2 GNA13 NECAP2 GTF2E1 CHD4 LRP10 HECA S100B KRAS PMAIP1 CDKN1B NEURL4 KDM5A NR6A1 BCR SENP3 DDB1 FMNL3 TPRA1 CLDND1 NCOR1 CEP104 TBC1D7 OAZ2 RABIF MFHAS1 CEP85L RILPL2 NFKB1 ZWILCH PHF23 DPYSL2 BRMS1 TRMO MTMR6 TRA2B RIC1 GPAA1 MBD4 BCLAF1 MELTF CLEC2B LPIN1 CORO1C ARRB2 IFT88 DHRSX ZNF592 MFGE8 CTU1 NIN ACTR1A LIN7B MEPCE FLNB TM2D2 ZMYND11 RASSF2 ECD SMAD3 RELB RRN3 AFF4 ECT2 IKZF1 TMEM131 SLC4A1AP PNMA1 DHX29 RALY PEX13 UBA3 DNAJC5 NIPBL GDI1 CGGBP1 LMAN2 APOBEC3C PARD6B MLEC ODF2 LAMTOR3 OAT NOLC1 RBM23 MRPL44 LAMC1 SNX5 SPPL2A CSNK1D PELI3 UBFD1 DENND4A PIM1 PLEKHF2 WRNIP1 ARPP19 TMBIM6 TAP2 CDC73 LAT2 PPP4R1 KCTD10 DPF1 KCMF1 TAB2 CD40 RAB6A MED16 TTC3 ABCB9 PMM1 ADNP2 SARAF PRKACA SH3GL1 RAB1A ZNF281 DUSP14 GORASP2 STX2 GNB1 BCKDK WDR83OS INAFM1 CHMP7 TMEM175 CERS4 TIMM29 MANEAL KIF23 POLDIP2 ZNF668 OSGIN2 RER1 FHIP1B ATP6V0A1 EXOSC10 ZNFX1 MECP2 TMEM205 SLC16A6 MPC1 DDX41 HRAS PIGS CLTC HERC1 RBM3 LIN54 UBR2 MPV17L2 ZC3H13 STK10 ARID3A ATG4D ISCU ARHGAP25 RAB5C GFM2 ZDHHC3 SLC39A13 TMEM69 ZNF451 COA3 PTPN12 ATAD3B ZNF326 BRD3 CERS5 ZMYND19 HIPK1 NCK1 XPNPEP1 SLC26A2 GRSF1 VPS35 MTCL2 VCP MARCKS EDEM2 TOE1 TOX4 SLC25A20 ASCC2 KIF9 GPR137 TBC1D10B RCN2 QKI GLTP TIMM8A TMEM87A DAP PHF10 LITAF HOXB4 NDFIP1 BMP2K YWHAZ PLEKHM2 MAP2K7 FBXL6 UCK1 JMJD1C CPSF4 HLA-C EID3 UBE2A N4BP1 RAB11FIP4 SCYL2 FBXO8 TCIRG1 BLM UNC50 VKORC1L1 TRIO KIAA2013 ELAVL1 SH3KBP1 RUSC1 B4GALT7 PIGP AKIRIN2 KIAA1586 AP1S3 MYBPH MAP3K5 ALG2 SAMD8 AP1S1 KMT2E FOXP1 CYTH2 CCT6A SCAND1 PPIB SOAT1 BRI3BP TRAPPC4 GDAP2 LRRFIP1 SPSB1 SND1 RAB14 GYS1 VAMP7 SIPA1L1 MTRF1L TMEM94 METTL9 MED8 PDS5A LDB1 CELF2 VAPA SLC25A38 CTSC BCL2L1 TP53RK SLC7A7 TYW3 HNRNPA2B1 ZFR AHCTF1 RBM19 ZBTB17 HMGXB3 SNAP29 TSEN2 PRDX4 TXLNB GPR137B PPP3R1 SAFB PLEC SYS1 PTBP3 RMDN1 ARHGEF3 CFL1 LLGL2 LYRM1 DCPS FBXO5 PDPK1 HSPA5 HM13 KTI12 POLG FTSJ1 NAA40 SNN ASCC1 KDM2A FOXP4 SF3A1 MEF2D UBE2Q1 TARS1 TRAPPC12 CEP89 CANX IRF2BP2 TMEM165 ITGB1BP1 CNIH4 CYP20A1 PIGC ARF4 SRP72 EVI5 PRADC1 BASP1 ZPR1 PRKCA TBL2 SLC2A5 DERL2 AP2M1 ELK1 DHRS1 COPS8 MAPK14 GPR183 FTSJ3 EIF3C MXD4 CDC23 ZFPL1 MCCC2 MAPKAP1 TIMELESS GPS1 ACP2 ZNRF2 PTP4A2 OCIAD1 PRKCD NUCB2 ZC3H7A PIF1 SRSF10 PIGK TENT4B ABCF3 STARD3 TXNDC12 HPS6 CYREN NCOA4 FBXO7 PDE6D SLC25A44 PHTF1 DNAJB11 KNL1 EPS15L1 NUTF2 NR2C1 DHX16 MPDU1 FUNDC2 PTDSS2 FAABTP USP1 STUB1 MYO1C KLC2 ADCK2 GMIP NSFL1C UBTD2 UBE2H BAZ1A PRDM4 GEMIN5 KXD1 ZDHHC13 NOP9 BIRC3 ATG101 STT3A ZDHHC12 EIF4ENIF1 OSBPL3 OXSR1 VARS1 AFF2 MAVS SIK2 CRTC3 HSPH1 PIP5K1A CNTLN MCOLN1 SMC4 RAB5B CIAPIN1 NCK2 ELOC ARL6IP5 MGLL NDUFB9 RAF1 NFATC2 GAK RNF20 SEC14L1 SELENOS MELK CHST12 LRRC42 TXNRD1 ITPK1 EPS15 DGLUCY ADAR LIMD1 CPNE3 CYB5R1 GDE1 IKZF3 C12orf75 MUL1 CLPTM1 MFSD1 UBE2M ATP1A1 C21orf91 UBAP1 C8orf76 TYK2 NSD3 CAPNS1 NIPA2 CCDC86 TNFRSF1A KPNA4 RAB11B OTUB1 COX19 SLC5A3 UBALD2 MFN2 DBF4B TRIOBP DRC8 HAUS6 STK4 SLC35B4 ARMC6 CD70 UTP6 MAP2K4 SZRD1 LDLR HIF1AN PPP2CB ARL4C DICER1 XRCC5 CHAF1A CCDC136 PSMD3 ITPKB DCP2 RFNG GUSB NAPA LPGAT1 SIRAL1 SPATS2 SP4 DYNC1LI1 RPS6KA4 TSPAN14 EIF4G2 MAF1 CETP ARHGAP35 SKA1 LRPAP1 PRRC2B LYRM4 PRUNE1 NCOA3 NSDHL SFXN2 PXMP4 PLRG1 MAPRE2 TSR1 SLK PSME3 G6PD NAA30 CTPS1 FAM234A WDR62 ECE1 CPTP IKBKE ATG16L1 ACOX1 TNIP1 UBL7 SIN3B GOT2 NADK ALG1 MAP1LC3B ORAI1 RTN3 SSRP1 HSP90B1 INTS3 TP53BP2 GCH1 AGPAT1 ZDHHC24 SFT2D2 ATP6AP1 CMIP ZMPSTE24 MICAL3 MGAT5 ESYT2 LRP5 BIRC2 PSMD1 SLC39A14 SAT1 MCUB NOL10 ICAM1 E2F1 SGTB MLF2 CLIP2 HTRA2 KRR1 USP38 VPS33A FBRS RAB7A H2BC15 CUL2 CANT1 NKG7 ZSWIM8 BCL10 ADO WASF2 LIMS1 ZWINT DNAJC9 BRCC3 SEC24A SART3 LRRC28 EXOC5 AOPEP SRPRA PDLIM7 PIK3CD CDK16 CLEC16A SAR1B ZC3H12D CEP55 BSDC1 TMED1 NFYC RABGGTA SLC29A1 LRRC8A ADAT1 CAP1 ATAD2B MIIP MYBL2 ATP6V0E1 MAD1L1 DNAJB1 LRRC58 CD320 BOP1 TOP3A ITCH BSG HOXB3 MT2A DDX42 DNAJA2 PNPLA6 SMC5 SUB1 MCM5 SQLE RRM2 SLC39A1 YKT6 UBE2D3 GPATCH8 SLC35B2 TRIM24 CCDC124 POP1 ARPC5L HUS1 SUV39H1 BLOC1S1 LANCL2 ZNF770 PSMB9 TTF2 ABCC1 PLAA ATG2A DPH2 RECQL AKIRIN1 SUPT6H ELAC1 LYSET SMC2 SRGAP2C UBL3 UBE4A NAAA PCCB ATXN7L3B JPT2 RAPGEF1 IGF2R BCL2A1 PPTC7 SSH1 SMPD2 APOBEC3G PAFAH1B1 CELF1 MRPS11 UBE2I CLEC2D KIFBP CTNNAL1 SLC15A4 ZNF688 NCBP3 YTHDF1 R3HCC1 PLEKHA3 BRD4 RABGAP1 XPO1 SEMA4D TMED4 RAD18 PITRM1 DHX9 SEC61A1 SAE1 ADPRHL1 PRKX DCXR TMX2 NIPA1 TIMM23 WHR1 SURF4 MIEN1 PELP1 GTF3C5 GAN EI24 POLK MYO9B RDX JUND MAP3K8 BTBD7 TRAM1 KMT5B MAFG MIGA2 AP3M2 BTG3 SLC11A2 LACTB P2RX4 NXT1 TGFB1 RAB11A FBXW7 DGKD SCAMP3 H3-3B TMED2 MTFR1L SLMAP CTSZ SLC38A10 CSRP1 TNPO2 COMMD5 PRKAR2A LOXL2 SFMBT1 OGDH TRIM56 SPATA13 YIF1B ACTR2 DNAJC21 NXPE3 SEC11A MFSD11 CFAP36 ST3GAL2 PLEKHO1 EXOSC4 CHORDC1 TM9SF4 TCEA2 NAA15 KMT5A CD68 TBCD RAB30 GTF3C4 AAMP MED25 ZNF24 B4GALT5 CDIPT QTRT2 MTCH2 GCNT1 GRWD1 TAP1 DAPK3 PDHX DIP2B WHAMM TNS3 RRP7A GANAB TSPAN3 LYN APH1B CDC27 SMIM13 RIOX1 MR1 CEP68 PPM1B TGOLN2 TMEM59 WDR5 WDTC1 ZCCHC14 MKI67 FAM53B HACD2 DMAP1 SUMO2 FAM199X IFNGR2 PNPLA2 WNK1 SLC25A13 TRAPPC10 NUP214 FGD4 WSB1 ASAP1 NAF1 UBE4B UGCG CYTH1 ATP6V0D1 CERT1 ZDHHC5 MED1 GBF1 LAPTM4A UNC119 MOB2 FAM177A1 ILKAP RBM17 TERF1 GNB2 ANKRD11 WARS1 SF3A2 FAM168B AGPAT2 AP2B1 GSK3A DEDD TGFBRAP1 YY1AP1 WIZ TNFAIP1 DUSP7 GOLPH3 ARFGAP3 PSMC2 JMJD6 ZNF775 SHISA5 COPE PAF1 GOLGA7 GINS3 FLYWCH1 PBRM1 RELA GPATCH4 LTAP1 HOOK3 ST6GAL1 HIC1 SDAD1 EFTUD2 ARMH3 IKBKG UBE2B FBH1 MFSD12 CDC25B CREBBP PSMD12 FTH1 CREB1 ARAP1 OS9 UBQLN1 SERTAD3 TUBB4B WTAP NPLOC4 STAU1 DOCK10 JUNB TFG ESS2 FNBP1 GNA12 RNF216 FASTKD4 DHX40 UTP20 INPP5K SACK1D VKORC1 HECTD1 SHKBP1 ARL1 SGPL1 AHCYL1 CHD8 FAM167A ARID1A HNRNPU MT1X RCC1L RYK BET1L DDX3X FEN1 SHCBP1 LSM12 CARD19 SLC2A4RG TSR2 NAA50 CD58 SRRM2 CORO2B SNX11 ZDHHC16 RHEB ZNF395 IL21R SLC25A17 TSPYL1 RNF121 SHQ1 GTPBP2 WEE1 STIP1 DMWD PPIF SAP30L PFN1 KLHL9 UXS1 GNGT2 DHTKD1 TMEM214 AGFG1 MED27 LMF2 ELOVL1 NUCB1 RAC1 PDE7A SRD5A1 TBC1D23 DNM1L PRPF40A GBA1 NTAN1 MED14 POMGNT1 LYST ANAPC2 CBX6 PDXK SPATA2 POU2F1 RMDN3 CENATAC N4BP3 ZC3HAV1 C6orf62 BICD2 HACD3 TFRC L3MBTL2 GABPB1
Column: ppat.1012341.s015.xlsx-P3_DEGs_cluster_C_RNA-Unnamed_0

Genes (203): COX6B1 MCTS1 UBE2C ARL3 C8orf76 NDUFAB1 PSMA5 CDCA3 LSM7 PSMB7 GABARAPL2 NUDT16L1 RAB9A MYL12A SDF2L1 EIF5A FES MED21 PSMA1 RBX1 MRPL46 PSMA2 RPA3 PPP1CB NDUFA7 MRPL41 TBC1D7 NDUFA6 BLOC1S1 PSMB2 POLR2F NDUFC2 ATP6V1F REEP5 TXNDC17 DPH3 IFT25 TUBA1C ISG15 CTNNB1 AHSA1 AKIRIN2 SNX8 COX6C UFD1 MRPS17 VCF1 MRPS23 TRAPPC2B TRMT112 DAD1 RBM8A TP53RK ECHS1 COX5B NDUFA1 SEC61B RPL26L1 PRDX5 SKIC8 NICOL1 SNRPC PDZD11 MRPL52 AIMP2 UNC50 CYB561D2 KIAA0930 PSME2 PPIL1 CKS2 POLR2E SSBP1 MRPL20 MED8 PSMC4 CSTB GTF2B MYL6 SAP18 MAP1LC3B PFDN4 B4GALT1 TMEM126A PCMT1 GTF3C6 PET100 TK1 DUT PRDX1 HCCS PSMD4 MICOS10 LYSET NDUFB3 MAD2L1BP ELOF1 DUSP11 CNIH4 R3HCC1 MYL12B MT2A RRP36 NDUFC1 MAGOH COPS5 COPRS RRP9 STRAP COX8A CENPW GLRX3 COX6A1 ZNRD2 DCTN6 TMSB4X UBB PRPF31 PSMB1 EXOSC7 MRPL15 SNU13 SUB1 ATP5IF1 DYNLL1 TIMM8B EIF5AL1 GET3 PSMD8 LSM1 NDUFV2 BCAS2 MAGOHB MAIP1 CYTIP C1orf122 MT1X UQCR10 MRPL13 TRAPPC4 DPM1 TIMM10 EMP3 MRPL22 CRIPT NDUFB6 NDUFAF4 NDUFA3 COXFA4 HNRNPH1 PDCD5 AFMID COPS9 MRPS18C COMMD1 C12orf75 DTX2 NFKBIA NDUFS5 EIF4A3 POLR2L POLR1H RNF181 PTOV1 MRPL36 COX7B RAMAC FMC1 PTTG1 SCAF1 CLIC1 COMMD5 MRPL40 PSMA3 VPS29 ATP6V0E1 BUD23 EIF4E2 DNAJA1 NDUFB9 UBE2N MANF TTI2 NDUFA12 TSFM CD63 CCNB1 PSMB3 SF3B5 PTS NOC4L RRAGA NOSIP TOLLIP HSPE1 LRRC75A MYDGF ORMDL2 PSMB4 POMP CD70 CCL3L1 MRPL39
Column: ppat.1012341.s015.xlsx-P3_DEGs_cluster_D_RNA-Unnamed_0

Genes (131): EYA3 TNRC6A AGO3 POLR2A BRCA2 MT-ND2 INTS6 TRIM52 SLC25A46 ZNF292 KPNA6 FNIP1 DDX39B RPL12 NFAT5 ZKSCAN1 PLCG2 UHMK1 MYSM1 NBEAL1 NAT9 MAP1LC3B CSPP1 GLYR1 FAM53C SPG7 TPRN ADNP ZBTB11 EPM2AIP1 GOLGA3 DYNC1LI2 KIDINS220 SETD2 FBXL3 SMARCA2 CEP104 ZNF92 MT-ND5 SACK1D POLG2 CREBRF ZNF721 ZNF148 SREK1IP1 CCNT1 CASP8AP2 ASXL2 ZNF791 AKAP17A SAP18 GOLGB1 SENP5 USP49 NFATC1 HSD17B7 CTTN ZNF609 MAN1A2 ICE1 TRIP11 GOSR2 YIPF4 MAFG LENG8 TCHH GOLGA4 OGA PPP2R2D ZNF587 ZNF664 KDM6B ANKRD12 CPNE7 RPL18A HEXIM1 RLF MICAL3 DDX51 VPS53 CCDC137 PFAS SQSTM1 TAOK1 CCNL2 PSMC3IP MT-CYB ASH1L GPATCH2L SGO2 CRK FAM161A BRD1 KIFC2 DUT NSMF APC MT-ND4 RBM48 HGS RHOH FOXJ3 WDR73 TERF2IP RPL27A SOCS4 MT-CO2 RAB11FIP1 GDI1 EZH1 AP4M1 NXF1 PRR14L HAUS2 LSG1 ACADVL MTCH1 SMYD4 MT-CO1 RSRP1 CSKMT TMEM181 SPEN CHTF18 ABCD4 JOSD1 GATC PNISR PURB MAN2C1 GXYLT1
Column: ppat.1012341.s015.xlsx-P3_DEGs_cluster_E_RNA-Unnamed_0

Genes (974): LCOR MUS81 SLC9A1 KIFC2 CRAMP1 DNAJB1 RELCH MAEA TUSC2 SLC35E2B LRRC57 ZNF721 IST1 RASSF7 MVD CCNYL1 EXD3 GAPVD1 LIG4 UBAP2 DNAJA3 WDR73 GZF1 CRKL SPRTN SACK1D MAN1A2 RFX3 MYSM1 GPATCH1 BOLA2-SMG1P6 RNF4 PGM3 BICD2 ZNF768 AIRIM MIGA2 UQCC4 ORAI1 EID2B ARID4A VMP1 THAP1 EMC10 TTF1 MED13L PCF11 RRN3 TOX4 INO80D RABL2B ARL6IP1 ZNF765 ZHX1-C8orf76 ZNF701 SLC25A46 CCSER2 DCLRE1C POLG2 ZFC3H1 CLPTM1 FBXL8 CENATAC TIMM29 SDE2 ZNF623 PSMD5 MFGE8 IFRD1 INTS2 TPRN CHD2 CERT1 SIN3B MDC1 SDF2 ZNF480 PKD1 RAMAC SMYD4 HSDL1 MT-CYB TRIP11 ZNF675 SLU7 ARPC5L DCTN5 TFRC REXO4 ZNF12 TOR1AIP2 CDKN2D APC SNIP1 SLC25A10 KIF3B GNA11 EHMT1 PDRG1 ZNF714 RAD54L2 PPP4R3B COG3 ZNF143 KIAA0930 TOLLIP SLC39A13 C19orf81 RIMOC1 ADD1 FLVCR1 ZNF789 SPAG9 GCDH PLAGL2 FANCA NFATC2IP CDKN2AIP SETD1B MT-ND1 GATAD2B PGP NKTR PTPN12 DZIP3 ZNF761 TUT1 SP1 ZNF267 ARFGAP3 BAZ2B ZBED8L RAB3GAP2 MAP1LC3B CDK12 MAP1S LUZP1 NFYA SMCR8 BRWD1 SETD2 UHRF2 SFN MT-ND5 EPS8 ALG2 GXYLT1 OPA3 HSD17B7 DAPK3 GOLGA3 STXBP1 PCGF3 GAK UBALD1 TCF20 TRMT1 GATC BRME1 DGAT1 RNF114 WDR5 TBCE MICAL3 FSCN1 OBI1 AFG2B SLC7A6OS CLEC11A WASF2 TRIM73 SLMAP ERVK3-1 HMG20B RINT1 CYB5B AFMID USP15 RBM33 GPS2 BSDC1 RPRD1B ZBTB1 GAN POLR2A SEMA4D CCNT1 LRCH3 ZNF473 E2F3 FBXO45 CCDC43 ZNF160 UBE2Z KIF1B NOL3 TERF2IP TRAF3 RBM6 SCAMP4 RHOT2 SDF4 FOXJ3 SBNO1 SELENOW SELENOI GOLGA2 UQCC1 BRAP MTCH1 SMARCA2 ZNF148 GOLGB1 CDC34 ZNF280B HYCC2 RAB11FIP2 UBXN7 PDZD8 SYNRG WDR90 PHC3 SAP18 CHKA AKAP10 ZNF609 BANP AKIRIN1 ZC3H18 AMMECR1L BORCS7 PLXNA3 SNRNP48 NXF1 MT-CO2 FAM13B MED13 HAUS2 VPS53 KDM6B CLCN7 RAB11FIP3 EPS15L1 GOLGA4 ABHD5 NOL9 SCAMP2 TAF5 MT-ND2 SMAD3 RAD9A SIRT1 ZNHIT2 SCAI ZNF57 PNPLA2 METRNL KMT2B TAF3 ANKRD54 FGFR1OP2 KDM5B GARRE1 ZNF37A WSB1 TMEM167B ATF6B CCDC150 NKIRAS2 TNRC6C AP2A1 ATL2 DNAJC5 ATXN2 ZNF397 UBE2H KRABD5 CRK C11orf71 CSPP1 CEP104 RNPC3 SUN1 CEP43 DOT1L ATAD2B OGFR ASH1L FDX2 POLR3A SERTAD1 USP8 MRFAP1L1 SIRAL2 COPZ1 OSTM1 MKI67 EMC3 ZNF3 NEU1 MAP3K2 VTI1A FBXL3 TRIM52 HEXIM1 POLR3H ZNF430 BOD1L1 ZNF587 MT-CO1 ACADVL RBM25 LENG1 CDK11B ZRANB1 SARNP WDR6 MFSD12 GPSM2 HECTD4 ZBTB40 CWC25 DYNC1LI2 KAT8 HAPSTR1 ZNF124 YJEFN3 CASP3 VAPB PARG UBE2G2 MOB2 PMPCA SEC23IP CIAO3 CSKMT IGHMBP2 GOLGA7 PPP1R15B MON1B GCH1 CREBZF PABPN1 GTF3C5 RBBP6 RICTOR DNAJB6 HAUS3 RNF139 PURB FAM222B DYNLT2 TTL RSPRY1 ACBD3 MSL1 ACER3 DYNC2I1 MGAT3 TMEM41A PITHD1 AP5Z1 CSAD RAB22A GRIPAP1 NQO2 OSER1 SENP5 ZNF444 AFF4 PCYT1A RELB AFDN EXOC3 MKNK1 RBM19 TSPAN31 LIN52 REST C6orf62 RNF168 RNF220 USP49 RRP12 KIDINS220 SPG7 HAUS5 SPSB3 ARFRP1 MED1 ARID3A REXO1 CHST12 BUD23 DDX39B PARP16 RNF5 ELP4 ZCCHC2 TNPO3 MED19 TSC2 MTERF1 CCDC124 CAPN15 MKNK2 RBM15 PNRC2 ITSN1 STAM PCNT TRAPPC2B CCNL2 PANK3 COX19 MCOLN1 AXIN1 ZNF431 NAXD C12orf57 DHX16 ESF1 USB1 TNKS MTRF1L BRD8 WIPF2 GON4L MAN2C1 TULP4 MED31 B3GALT6 OTUD5 SELENOK UBN2 SGO2 SCAF1 PPP2R3B PDE12 MED26 PRR14L ZNF844 STK11 SOCS4 TNRC18 TTC14 CTDP1 FAM32A AGAP6 SIRT7 DIP2A GTF2F1 TAOK2 CASP8AP2 FAAP24 TAX1BP1 MLXIP JOSD1 LRRC47 GABPB2 TBL3 GLTP NFIC CRCP TMEM222 PLD3 ZNF771 PRKAB2 STAMBP SBF2 LATS1 MRM3 IP6K1 VPS26B ZYG11B KCNJ14 TSC1 PRKAA1 MRM2 TBCD LENG8 SMG6 DNAJC25 TCHH RBM12B USP37 RABGAP1 GATAD1 PLEKHA1 CLN8 ORMDL2 TRPM7 MEX3D TMEM260 BKGD TNRC6A TTC1 TMEM116 TTC17 POLDIP3 GPBP1 NARF UBB TRMT1L BCL2L11 ZNF92 HUS1 VMA12 UNKL ANAPC4 TRMT61A ZNF7 DPF1 GPATCH2L CCDC57 ZNF800 GTF3C4 DGCR8 PNISR ZDHHC3 TMEM181 NKIRAS1 MOSMO SNTB2 EP300 IDH3B SLF2 RPAP2 ADNP PITPNB ZNF688 SEC61A1 S100B DDX51 INTS1 KAT7 TTLL3 ANKRD11 MAPK1 RB1CC1 POLR2L PRKAR2A ZNF791 TOPORS VCF1 TMEM255B HIC2 PLPBP NOC2L REV3L PPP4R2 CSNK1D ING5 ZNF394 MED29 BRD1 CCDC82 PLCB3 ZFAND2A FOXO3 MIB2 KIF3A SAPCD2 FBXO33 ZNF525 KLHDC4 GTF3C1 AKAP17A ABL2 XRN1 RNGTT CCDC137 AACS TSLIG2 MT-ATP6 LYRM2 SPOUT1 RSRP1 FNIP1 CPSF7 METRN DHX40 KANSL1 RRAGC GGPS1 TSPYL1 XTBD1 CSNK1G1 MT-ATP8 ADPRHL1 SFPQ DNM2 MTNAP1 HJURP PLCXD1 SLC25A33 GADD45B RNF169 GLYR1 HMBOX1 ZBTB43 RBBP5 C5orf24 RPA1 SPNS1 SPTY2D1 DNASE1 AP3M2 UVSSA RNF216 MINDY2 CSNK1E ILRUN CDK13 ZNF580 C2orf69 ARL8B PLCG2 ZNF107 HIF1AN ZNF766 TCTA H2AC25 UBXN2A ZNF292 KPNA6 RASA4 BRCA2 TBC1D10B IZUMO4 PIAS2 HNRNPH1 FOSB FASTKD5 PRKCA YIPF4 NUMB FAM161A GPS1 RPS6KB2 TM2D3 SETX GPX4 ATP6V0D1 AGO3 YKT6 NTMT1 SAT1 TSPYL2 JPT2 GINS4 RAB5B RLF SELENOO SMIM12 DHDDS SLC6A6 TRUB2 MRPL28 ZNF83 MAPDA EDC3 PGAM5 ZCCHC14 ZC3H13 ZNF121 FAM53C RNF213 ASXL2 POLR2C RBAK ABRAXAS2 VCL GRPEL1 CELF1 JMJD8 ITCH LRRC28 NFX1 PKNOX1 GIGYF1 C1orf52 VCPIP1 CNOT6 RAB11FIP1 POLR2E PMM1 COG8 SNX8 ZNF500 UPF2 THAP2 HYOU1 SHCBP1 CCDC88B PGAP6 EVI5 PPP2R2D ISG15 CLTB ELOA TBC1D20 GCC2 WDR26 IER5L CBX4 ZBED11 HGS NFAT5 GLMN NSUN6 SKI NFKBIB CCDC186 BAG4 ZNF445 ING1 POLH NIPA1 N4BP2L2 FBRS SELENOM PIP5K1A ZEB1 CHMP1B CHTF18 PPM1E FBXO21 NAT9 ATXN1L SAR1A NENF TM2D1 ZNF664 ATP6V0E1 NFATC1 MIA3 UBTD2 TOB2 IRF4 MED18 TRIM41 ATG101 MSANTD2 CEP350 FLNB EYA3 MT-ND4L ERCC2 AP1M1 PDPK1 PRDM2 UGGT1 TMEM192 IRGQ FAM168A ADNP2 CDCA2 MGRN1 ICE1 ARGLU1 DENND3 MTCL2 SLC4A1AP INTS6 MT-ND4 ZBTB11 FBXO22 AP5M1 AHNAK IGF2R BSG MASTL UBN1 LSG1 NSMF PUS3 ANKLE2 FBXW8 HERC2 FN3KRP C19orf25 IFT20 ATP6V1B2 KMT5B DBR1 UBE3C EPM2AIP1 VPS26A DDI2 TYK2 SUGP2 STARD10 POR PAXBP1 HPS5 RESF1 EIF1AD NCBP3 FEM1A LTN1 DUT MT-CO3 MYL6B GTF2H1 ARFGAP1 KLHL21 KDM2A SQSTM1 SAFB2 SPEN BRD2 IPO9 ZNF556 IP6K2 NFKB2 NUFIP2 UHMK1 GPN2 DIDO1 QKI TRRAP PLIN3 CCNT2 FBXO3 PUM1 SUPV3L1 OAT SPATA33 XIAP GTF2B ZNF281 DNAJC30 VEZF1 RPL18A BRCA1 ELOVL5 ZCCHC3 MCRIP1 LAMP1 EZH1 MT-ND3 GPATCH8 TDRD3 GPR137 FAM193A BRAF ZNF207 ELK4 RBM4B MKLN1 ZNF200 HRAS NUDT16L1 KDM4B WDR89 POLR1F GNAI3 KIAA0232 WDCP ARIH1 ZBED5 SECISBP2 NEFH ZBTB7A LTBP3 GDI1 NPLOC4 TPP1 ZKSCAN1 LTO1 WDR20 ANKRD12 GADD45A CTTN CDK10 DCP1A ARRDC1 TXNL4B ABHD17A TRAPPC6B TACO1 ZNF626 ZZEF1 YIF1B TMED3 RAB21 MAD2L1BP CLUH PTAR1 MPHOSPH8 GOSR2 ZNF408 MIB1 MARCHF6 TGIF2 CAB39 RFNG NETO2 ADPRS HAUS6 KIF14 DMWD MIER2 TARDBP KDM5A ANKFY1 PIAS4 ABCC5 ZMYM5 ZBED4 INTS15 AKIRIN2 YME1L1 RBM48 SLC35E1 NOM1 MAFG YOD1 SFSWAP CC2D1A METTL17 C6orf120 RC3H2 ARL16 TUT7 TTPAL CYTH1 CEP95 NAPA PTTG1IP TAOK1 MYO19 JUNB TYMP SYS1 ARID4B ZNF493 ZDHHC17 APMAP ZKSCAN5 COASY CLK1 WDR74 AGL ARK2N MCL1 TAF6L GLG1 RASA3 RRP15 YTHDF2 GPBP1L1 ZNF276 RANBP2 ZFTRAF1 C3orf38 AP4M1 KIN PLK4 OGA PSMC3IP TRIM4 DOHH MEPCE EXOC7 CREBRF CTR9 PPP1R10 MTERF4 LRIF1 YJU2B PIP4P1 PIK3C2A
Column: ppat.1012341.s015.xlsx-P3_DEGs_cluster_E2_RNA-Unnamed_0

Paper: PMC11563402 (part 1 of 2)
